Paper: PMC8312417
Source: Rummagene, which extracts columns of genes from supplementary tables. Genes are given as human symbols even where the study used another organism, and not in the table's order.

Column: aging-13-203250-s002.xlsx-Differentially_Expressed_Genes-Unnamed_1
Caption: the ceRNA network of HCC was built based on them (Supplementary Figure 1 and **Supplementary Table 1**)
Genes (242): AXIN2 RRM2 FOXK1 FAXC ARL2 TBXA2R ITGA2 SAMD12 DLX4 CCDC137 JPH1 FRMD6 CPEB3 TRPC3 SPART KLF10 KLF11 EDIL3 TPM2 MAP2K1 RAB34 PAX3 ELAVL2 EPHA7 PFKP RHOBTB1 UNKL SOCS6 SPRY2 C1QTNF3 SIK1 FOXO1 LEFTY1 TMEM151B SLC35D1 TFAP2C MAP3K9 DUSP6 LDLR CHST4 KPNA2 RASGEF1B ETS2 PIM1 HOXA3 EPHA2 PLXNA1 LAMC1 MBNL2 CHST6 AHNAK2 TRIB1 NPTX1 G6PD ARHGEF26 POLQ JAG2 MCM4 ZNF711 KIF5C RASEF BDNF TGFBR3 RGS6 CDCA4 ANKRD29 SLC16A9 ULBP2 EGR2 E2F2 HOXC8 CDC37L1 PLXDC1 TM4SF20 HOXC13 SLC7A11 SOWAHC TKT DCDC2 CMTM4 PABPC4L BMP8B ATAD2 CBFA2T3 NEXMIF PBK NETO2 CDC25A CCL20 PCDHA2 FOS GLUL GINS4 TENT5C KLHL23 IGF1 FOXQ1 LEFTY2 SPATS2 PPP1R3B CLSPN GPR137C OSBPL3 ADM H2AZ1 ZWINT LZTS1 ZCCHC24 SALL3 LUZP2 RACGAP1 ACSL4 NRBF2 LTF CSMD1 FGF9 RRAGD RBMS3 FUT1 WEE1 ACSL1 CHAF1A FOXD4L1 PDLIM5 CITED2 MCL1 SUCO VLDLR PTPN14 FOXD4 SEMA4F PCDHA3 FZD6 CCNB1 PCDHA4 SLC29A2 SFRP1 MCC FOXF2 GABARAPL1 SCAMP5 PGP SELE CYP1B1 ZNF257 DEPDC1 ESR1 E2F1 ANKRD52 GNAL CPA4 ZEB2 PCDHA6 ALPL HOXA10 MAP1B FIGNL1 AGO2 SHISA6 EZH2 MSH2 RET PTGS2 SQSTM1 IL1B CCSAP MATR3 ABCD1 LRRK2 KIAA1549 KLF13 PSAT1 LYZ PRDM16 PCDHA7 TENT5A KLRD1 COL5A3 EGLN3 TGFB2 MYBL1 PABPC1 MYO19 LRRC1 CHEK1 OSR1 CBX2 CENPQ KIAA1549L EIF5A2 SATB1 SNAI2 ADCY6 MAP2K3 ABCB9 NR4A2 GARIN1A THBS1 DACH1 POU3F2 IL11 CEP55 SYDE2 SEMA7A KBTBD11 PNRC1 PLAG1 PHF19 HAS2 ELOVL7 SLC22A6 PCDHA1 STC2 HOXA9 RS1 SQLE NTF3 NOVA1 RBM20 PCDHA5 GPC5 IL12A E2F5 LPCAT1 DLG5 KIF23 GJB7 OLR1 CCDC71L CCNF EPB41L4B CCNE1 SOX4 SLC1A1 SAMD5 E2F7 FOXL2 FASN ZNF99 SPRYD4 PROK2 PRKAA2

Column: aging-13-203250-s003.xlsx-Table_S2-immune-related_lncRNA-Supplementary_Table_2_List_of_immune-related_lncRNAs_in_ceRNA_network_of_HCC
Caption: The 172 lncRNAs were identified as ceRNA-and-immune-related lncRNAs to construct an immune-related prognostic signature (**Supplementary Table 2**)
Genes (794): LTA PGR CD19 NR2C2 AGER CCR5 LPA IL4R IL20RA LIMS1 GMFB RAC1 CMTM4 DUOX2 PLXND1 CCRL2 CTSE GDNF OPRD1 CXCR3 RBP4 PDCD1 KLRD1 VAV1 NR1H4 PCSK1 NGF CD320 TNFRSF13C CLEC11A KL SDC2 NR0B2 IFNAR2 FGF7 SYTL1 BMP6 PTGER4 RNASEL IL9R TNFRSF10C CXCL12 HLA-DMA S100A13 SOS1 NFKB1 ACTA1 RXRG JAK1 PDGFRL TMPRSS6 ACVRL1 SHC4 NR2F2 RORA UNC93B1 CMTM3 JAG2 NFATC3 REG1A TNFSF4 MET TUBB3 TRIM22 TAPBPL TNFSF8 CCR6 TINAGL1 BMP5 RASGRP3 IL17RC FGA DCK TAP1 PTGER2 VEGFA FAM3C FGR SHC1 ARTN PDIA3 RBP5 CD70 HLA-DPA1 CBLC NTF3 MMP9 PLXNB2 PDIA2 IL21R IL6ST IKBKE NR1I3 HLA-DRA MMP12 EPO CALR IKBKG IL17RA ANGPTL1 CHUK CD28 SEMA4C PSMD4 EGF KITLG S100A6 ZC3HAV1L IGF2R SEMA3A PLXNA1 KRAS PSMD14 LHB RAC3 NFYA PSPN IL15RA APOM PROCR INS-IGF2 PROC IRF9 TNFSF15 FGF1 GRB2 IL18 TNFRSF11B PGF BMP1 FOS PTK2 TNFAIP3 TRIM27 PSMD6 NAMPT THBS1 ALB COLEC10 IL2RB BMPR1A FPR1 HLA-DQB1 CCN2 TFRC ULBP3 CBL IL2RG BCL10 PRKCA SP1 PLXNA4 BDNF INHBC NOD2 MAVS CD40LG ROBO2 NEO1 FGFR3 TNFRSF10D THPO DLL4 AGT ECPAS TANK GDF2 SLC22A17 JAK2 INPP5D LGR5 IL3RA DES ACVR2A RORB EDN1 CXCL6 ESR1 INSL6 IL11RA RARG SEMA4D AMH APLNR CXCL3 CD81 CALCR PTAFR NRP2 PLCG1 CKLF TNFRSF19 BTK PSMD5 PLXNC1 IFNGR2 DHX58 PTH1R MAP2K2 CMKLR1 CD48 IL1A CXCL16 TLR8 FGFR1 RFXAP KCNH2 EED PSMD8 SOS2 APOBEC3G CD3D IRF3 PSME1 DKK1 S1PR2 CCR10 NR2C1 NR1H2 RAET1E PSMC1 PPP3R1 NENF PRKCQ IL1RAP VIP CARD11 IFITM1 ADRB2 KDR TPT1 IGF2 HSPA4 C8G CANX LAT MR1 CCR4 FURIN TGFBR1 CXCL14 CSF2RB IL12A NMB CD22 SEMA3F PLXNB1 LECT2 CSF3R INSR PF4V1 LTB4R ULBP1 S1PR1 CSF1 NODAL PML TNFRSF10A QRFP VAV3 IL10RB ACVR2B TMSB10 KLKB1 FGFR4 SERPIND1 PTPN11 GIP IL34 NFATC4 TG IL5RA HFE TEK MDK NOX4 NR4A2 TGFA LTBP1 CD72 INHBE GIPR CYBB S100B EDNRB RORC PGC SLPI OXTR LILRB3 DUOX1 NDRG1 IFNAR1 MASP2 CASP3 DMBT1 NFYC IL7R C3AR1 GDF3 CCL21 BRD8 SKIC2 CSF1R PSME3 SOCS3 ORM1 PPIA ICAM1 PPARD IL15 FASLG SRC PTGFR SDC3 ANGPTL2 NR4A3 VIPR2 INHA ADIPOR2 PDGFRB NR1D2 LCP2 NFKBIZ ZC3HAV1 IL18R1 BMP8B HLA-DQA1 CTSS HDGF AP3B1 OGFR OSMR CD1E PTGER3 PPP3CC ELAVL1 CYLD IFNGR1 LCN15 S100A3 ULBP2 TNFRSF25 BIRC5 CX3CR1 HNF4G SSTR2 CCR7 HLA-DRB1 UCN2 LEAP2 IGF1R TFR2 CD3G MAPK3 CREB1 PAK4 NR2F6 CRIM1 PIK3CD NR3C1 HLA-DOB PGLYRP2 LYN JAG1 TLR4 EGFR CBLB CX3CL1 TK2 PSMC6 PLTP BMP4 IL13RA1 IL32 AHNAK IL33R TLR7 CLCF1 TYK2 TRIM5 CTLA4 PAK3 HLA-DOA LTBP4 RABEP1 LGR4 CXCL5 HSPA1L CD74 ELN PRKCB LCN2 RELB ABCC4 RFX5 FLT3 APOD BID RIGI PIK3R5 SLC11A1 APOBEC3C TXLNA IL10RA S100Z FCGR3A RABEP2 NRP1 FABP5 BMP8A AVPR1A VIM UCN PDGFC S100A5 FAS ADIPOR1 F2RL1 NR5A2 KNG1 PSMD11 ILK FGF18 SSTR5 GLP1R PSMC4 FLT1 TNFRSF13B HLA-DMB PSMD2 GPR17 HTR3A PSMD13 GDF11 VIPR1 TNFSF9 HMGB1 NFKBIE DAXX SEMA6D FGF2 IL1R1 GDF9 MASP1 ECD C3 CD247 NLRX1 MPL LCNL1 OGN TNFSF13B FGFR2 PTGS2 S100A11 TMSB15B STC1 GMFG UBXN1 POMC ITGAV S100A10 ISG20L2 VEGFB CMTM6 IL12B CCL28 CCL7 HRAS NGFR TNFRSF9 NUDT6 SEMA4G ORM2 CD40 S100A2 ANGPT1 KLRK1 HDAC1 RXRB CCL2 TGFBR3 CORT FYN SEMA3E PRLR LCK CCL26 MAPK14 GHR NR3C2 GNAI1 IL16 MICB IL2RA CCL16 CMTM7 FLT4 LTBP3 NR4A1 PIK3R2 PPARA IL7 ITGB2 FGFRL1 ITK CCR8 MSR1 GNRH1 CACYBP LTB4R2 TNFSF12 CMTM8 NDP PSMC2 IFI30 TOR2A SEMA5A LTB UBR1 AKT1 LTBP2 BMPR1B STAT1 NPR3 PLXNB3 RASGRP1 SFTPA2 HJV XCR1 LTF OPRL1 ADM CD3E PLSCR1 TMSB4X RARB TNFRSF10B TNFRSF4 CNTF IRF1 RBP1 GLP2R TNFRSF18 CSPG5 PIK3R3 TNFRSF21 HCK WFIKKN1 TRPC4AP THRA AKT3 NR0B1 IL12RB1 XCL1 CYSLTR2 CXCL1 TGFB1 ANGPTL3 STING1 PSMB8 EIF2AK2 RFXANK STAB2 PSMD3 SYK TLR3 CALCRL ACVR1B SCG2 RAF1 PLXNA2 LYZ PTGDS PTPN6 TNFSF13 NPR1 CRLF3 TNFRSF11A PPP4C PPP3CB SLIT1 TNF IL33 TGFB2 S100A14 PDGFB OSM PLAU PIK3CB IRF5 NFYB CYSLTR1 CRABP2 CD8B HGF RLN3 NR6A1 IL17RD FABP6 PSMD7 VEGFC HNF4A PTN ANXA6 NRG3 TGFB3 ADM2 RBP7 FGF11 NR1I2 LIF SBDS VTN SEMA4B GRN RELA MX2 ENG C5 C5AR1 RAET1L CIITA ADAR SEMA6C ADRM1 NFATC2 IL11 CD1C CAT EDNRA CCN1 NCK1 PLAUR SEMA6B TLR1 SH3BP2 HBEGF IL6R ACO1 STAT3 MICA CCL19 TNC IL6 TPM2 TNFSF18 TYROBP GSK3B CCL22 LEFTY1 IL1B TRAF3 IL18RAP CDC42 PIK3R1 CCL5 HCST NOD1 ESM1 HSP90AA1 SCTR FCGR2B HSP90AB1 CRLF1 SDC4 HSPA6 NEDD4 CDK4 TEC AZGP1 ZYX SEMA6A STC2 THRB PGLYRP4 GPI INHBA TAFA5 TLR2 SEMA4A RHOA LIFR PAK1 CD1A BMPR2 CXCR4 PPP3CA APOH MAP2K1 MALT1 PSMC5 LMBR1 CCL15 TNFRSF8 PDGFA MBL2 SEMA3C HRG ZAP70 SDC1 TMSB15A IREB2 SOD1 NCK2 PDGFRA IGF1 TAPBP PLXNA3 CMTM1 CCR3 ICAM2 RARA IL27 TGFBR2 F2R BMP7 SEMA5B GALR3 SSTR1 IKBKB PDGFD MAP3K14 CD86 CR2 HLA-DPB1 GHRHR FABP3 CSK RBP2 VAV2 TNFRSF14 RAC2 EPOR ACTG1 AKT2 TIE1 AQP9 GUCA2A IL10 RNASE2 FIGNL2 PIK3CG PAK6 GDF6 PI3 INSL3 MAPK8 VDR GHRL TBK1 SLC40A1 EBI3 MC1R SPP1 PTPRC PTX3 ELANE LMBR1L ICOS SOCS1 CSF2RA DDX17 TAFA3 DEFB132 NFATC1 TXK NFAT5 SLIT2 BRAF MAPK1 PRDX1 PTHLH CCR1 CLDN4 FCER1G MAP3K8 IL12RB2 IL27RA CCL11 LANCL1 PSMD1 NRAS BPHL CTF1 PAK2 PSMD10 AR BECN1 PIK3CA WFDC2 JUND TCF7L2
